Gene lists read by software from the paper's tables and supplementary files (Rummagene). Names were converted to human gene symbols, whatever the organism studied; row order is not kept.

Genes (8): CANT1, DDX5, FKBP5, HERPUD1, KLK2, NDRG1, SLC45A3, TMPRSS2
Column: ijms-14-10822.nxml--5_partner
Caption: PCa susceptibility loci explaining approximately 30% of the familial risk have been identified (see **Table 2**)  Single nucleotide polymorphisms (SNPs) associated with PCa-risk identified through genome-wide association studies (GWAS) across multiple cohortsKCNN3MDM4GGCXEHBP1THADATAF1B:GRHL1ITGA6MLPHFARP2VGLL3SIDT1EEFSECZBTB38CLDN11AFM, RASSF6PDLIM5TET2FGF10TERTFAM44B (BOD1)CCHCR1NOTCH4ARMC2, SESN1SLC22A3RSG17JAZF1SP8LMTK2SLC25A37NKX3-1EBF2MSMBTRIM8CTBP2THMYEOVMMP7KRT8TUBA1CTBX5FERMT2RAD51L1VPS53, FAM57AHNF1BHOXB13SALL3PPP1R14AKLK3GATAS, CABLES2ZGPATBIKNUDT11SHROOM2AR

Genes (5): ELK4, ERG, ETV4, ETV5, FLI1
Column: ijms-14-10822.nxml--3_partner

Genes (8): ACSL3, FOXP1, FUBP1, HNRNPA2B1, KLK2, SLC45A3, SNURF, TMPRSS2
Column: ijms-14-10822.nxml--5_partner_1

Genes (47): AR, BIK, CCHCR1, CLDN11, CTBP2, EBF2, EEFSEC, EHBP1, FARP2, FERMT2, FGF10, GGCX, HNF1B, HOXB13, ITGA6, JAZF1, KCNN3, KLK3, KRT8, LMTK2, MDM4, MLPH, MMP7, MSMB, MYEOV, NKX3-1, NOTCH4, NUDT11, PDLIM5, PPP1R14A, RAD51B, SALL3, SHROOM2, SIDT1, SLC22A3, SLC25A37, SP8, TBX5, TERT, TET2, TH, THADA, TRIM8, TUBA1C, VGLL3, ZBTB38, ZGPAT
Column: ijms-14-10822.nxml--Nearest_Known_Gene_Within_100_kb

Paper: PMC3709705
